Paper: PMC13746753
Gene lists read by software from the paper's tables and supplementary files (Rummagene). Names were converted to human gene symbols, whatever the organism studied; row order is not kept.

Column: 12870_2026_9738_MOESM1_ESM.docx-3-Population
Genes (6): FAT1, ME1, ME2, ME3, MN1, MT3
